Paper: PMC4057123
Gene lists read by software from the paper's tables and supplementary files (Rummagene). Names were converted to human gene symbols, whatever the organism studied; row order is not kept.

Column: pone.0099625.s014.docx-0-Gene
Caption: expressed after correcting for false discovery rate by the Benjamini-Hochberg [23] approach [Figure 1A, **Table S3**]  Significantly differentially expressed genes.(DOCX)  Click here for additional data file
Genes (311): AASS, ABCA6, ABHD5, ABLIM1, ACSL1, ACSS1, ACTG2, ADAM12, ADAMTS1, ADAMTS14, ADAMTS5, ADARB1, ADCY1, ADRA1B, AFAP1L1, AHCTF1, AIF1L, ALPK3, AMOT, ANPEP, ANXA4, AOX1, AP1M1, APBB2, APCDD1, AQP3, ARHGAP28, ARHGAP29, ARMC8, ARSI, ATF3, AXIN2, BDKRB1, BDKRB2, BMPER, C14orf132, C1QTNF1, C4orf46, C7, CACNB2, CADPS2, CALCOCO2, CARMIL1, CBS, CCDC69, CCKAR, CCN1, CCN2, CD302, CD82, CDC42EP3, CDH6, CDKN2B, CDON, CEBPD, CHST7, CILP, CIT, CITED2, CLDN11, CLIC2, COL11A1, COL4A1, COL4A4, COL7A1, CORIN, CORO6, CPA4, CPM, CRABP2, CREB5, CRISPLD2, CTPS1, CYTH3, DAAM2, DAPK2, DCXR, DDAH1, DEPP1, DHRS3, DIO2, DLL4, DNAJB4, DUSP1, DUSP5, EBF1, ENDOD1, ENPP1, EOGT, EPHB2, EPHB3, EPHB6, ERRFI1, FADS3, FAM107A, FAM171B, FAM43A, FBN2, FER1L6, FGD4, FIBIN, FKBP5, FLRT3, FOXO1, FOXO3, FST, FSTL3, FZD5, FZD8, G0S2, GADD45B, GALNT15, GCLM, GCNT4, GDF15, GFPT2, GGT5, GLUL, GPM6B, GPR68, GPRC5B, GPX3, GRAMD4, GXYLT2, HIGD1A, HMGB2, HMOX1, HPS5, HSD11B1, HSD17B6, HSPA2, HSPB3, IFIT1, IGDCC4, IGFBP2, IMPA2, ING2, INHBB, INPP5A, IRS2, ITGA10, ITGA11, JADE1, JUN, KANK1, KCNK6, KCTD12, KLF15, KLF5, KLF6, KLF9, KLHL42, LAMA3, LBH, LDB2, LEP, LGI3, LHFPL2, LIF, LMCD1, LMOD1, LRRC15, LRRC17, MAFF, MAMDC2, MAOA, MAP1LC3C, MARCKS, MEST, MICAL2, MMD, MOB3B, MT1E, MT1X, MT2A, MTSS1, MXRA5, MYADM, NAMPT, NAV3, NCKAP5, NCOA3, NEDD9, NEGR1, NEK10, NEXN, NFIL3, NID1, NKD1, NNMT, NR4A3, NUAK1, NYNRIN, OLFML2A, OXTR, PDE5A, PDK4, PDPN, PER1, PER3, PGBD5, PHC2, PHGDH, PHLDA1, PIEZO2, PIK3R1, PKDCC, PLA2G4A, PLXNA4, PNPLA2, POTEE, PPP1R14A, PREB, PRKAG2, PRODH, PRSS35, PTX3, PXDC1, RAB11FIP1, RAI2, RAP2B, RAPGEF5, RASD1, RASL11A, RASL11B, RCAN2, REV3L, RGCC, RHOB, RHOJ, RND2, RNF144B, RPS6KA5, RSPO1, RTKN2, RTL3, RWDD4, SAMD12, SAMD4A, SAMHD1, SAP30, SAT1, SCARA5, SCD, SCN7A, SEMA3A, SERPINA3, SIPA1L2, SLC14A1, SLC16A12, SLC39A10, SLC6A6, SLC6A9, SLC7A14, SLC7A6, SMARCD2, SMIM3, SORT1, SOX4, SOX9, SPARCL1, SPON1, SQOR, SSH2, STARD7, STC1, STEAP1, STEAP4, STK17B, STOM, STON1, SUN2, SYNPO2, TBX18, TCEAL4, TENM4, TENT5A, TENT5B, TENT5C, TEX2, TGFBR2, TIMP4, TJP2, TM4SF1, TMEM119, TMEM200A, TMEM35A, TMT1A, TNFAIP6, TNFRSF11B, TRIM45, TRNP1, TRPC6, TSC22D3, TSLP, TSPAN8, TUBA1A, TUBB, TUBB3, TUT7, TXNRD1, USP53, VCAM1, VEGFA, VGLL3, WARS1, WASF3, WFDC1, WNT2, ZBTB16, ZHX3
